Source: Rummagene, which extracts columns of genes from supplementary tables. Genes are given as human symbols even where the study used another organism, and not in the table's order.

Genes (6): TJP2, ATP5PF, ATP5MC1, COX5B, GAPDH, CRHR1
Column: 41598_2020_Article_59067.nxml--Abbreviation
Caption: Five genes were selected from the list of differentially expressed mRNA for validation (Table **5**)  Primer sequences used for validation of differentially expressed genes in testicular tissue of Holstein bulls fed various dietsGAPDHATP5JTJP2CRHR1COX5BATP5G1

Paper: PMC7010748
